Gene lists read by software from the paper's tables and supplementary files (Rummagene). Names were converted to human gene symbols, whatever the organism studied; row order is not kept.

Genes (50): ANOS1, AQP4, ASCL1, CACNA2D1, CACNA2D3, CFAP299, CNTN5, COL1A1, CRABP1, DCC, EGFR, ERBB4, FABP7, FGFBP3, FOXJ1, GADD45G, GATA3, GFAP, H1-3, HMGCS1, HOPX, ISL1, KCNE5, KCNIP4, KCTD8, MBP, MKI67, MSX1, NEFL, NFIA, NPY, NRXN3, OLIG1, OLIG2, OPCML, PAX3, PBK, RFX4, RGS16, ROBO3, RSPH1, SGCZ, SLC1A3, SLC5A7, SOX2, SPARCL1, SPOCK3, TFF3, TOP2A, UBE2C
Column: 41593_2023_1312_MOESM3_ESM.xlsx-Suppl_Table_3_padlock_probes-target_gene
Caption: To investigate the molecular features of the developing human spinal cord, we acquired **1**  Table 1. Sample information of human prenatal spinal cords used in this study. Table 2. Reagents and resources used in this study. Table 3. Summary for HybISS oligo information for major cell type validation. Table 4. Summary for HybISS oligo information for subtype validation

Genes (222): AIF1, ALAS2, BCL2, BMP4, BMP6, BMP7, CCBE1, CCL21, CCN2, CD14, CD36, CDON, CLDN5, CLDN6, CLEC1B, CNPY1, COL12A1, COL9A1, CPM, CTNND2, CXXC4, DACH1, DBX1, DCN, DKK1, DLK1, DLL1, DLL3, DLL4, DLX2, DLX5, DNAH12, DTX1, EGFLAM, EMX2, EN2, EPCAM, ERBB4, ETS1, ETS2, ETV1, ETV3, ETV5, ETV6, EVX1, EYA1, FCGBP, FEZF1, FEZF2, FGF10, FGF17, FGF18, FGF19, FGF2, FGF20, FGF7, FGF8, FGF9, FGFR1, FGFR2, FGFR3, FGFR4, FLT1, FLT4, FOXA1, FST, FZD1, FZD2, FZD3, FZD5, FZD6, FZD7, GBX2, GJA1, GJA5, GLI2, GLI3, GPC5, GRP, GSX1, GSX2, HAND1, HAPLN1, HBM, HES1, HES6, HEY1, HEY2, HEYL, HGF, HOXA11, HOXA13, HOXA2, HOXA3, HOXA7, HOXA9, HOXB1, HOXB2, HOXB4, HOXB7, HOXD10, ID4, IGFBP7, IRS4, IRX1, IRX3, IRX4, IRX5, ISL1, JAG1, JAG2, KDR, LEF1, LHX1, LHX5, LMX1A, LMX1B, LRP2, LRP5, LYZ, MEOX1, MET, MFNG, MPZ, MSX1, MYH6, NKD1, NKX2-2, NKX2-3, NKX2-5, NKX2-8, NKX6-1, NKX6-2, NOTCH1, NOTCH2, NOTCH3, NOTCH4, NOTUM, NPPA, NRG1, NRXN1, NTN1, OLIG2, OTX2, PAX3, PAX5, PAX6, PAX7, PAX8, PAX9, PDGFA, PDGFB, PDGFC, PDGFD, PDGFRA, PDGFRB, PHOX2B, PITX2, POU3F1, POU4F1, PRDM12, PRPH, PTCH1, PTF1A, PTPRZ1, PTX3, RARB, RELN, RNASE1, ROR1, RSPH1, RSPO1, RSPO2, RSPO3, S100A9, SEC11C, SEMA3D, SFRP1, SFRP2, SHH, SIM1, SIX1, SIX3, SIX6, SLIT1, SMO, SNAI1, SOST, SOX10, SOX14, SOX17, SOX2, SOX5, SOX9, SP8, SPON1, SPOPL, SPRY1, SPRY2, TAL2, TBX1, TBX3, TBX5, TCF7L1, TLX2, TPPP3, TRH, TWIST1, VEGFB, VEGFC, VEGFD, VSX2, WIF1, WNT1, WNT11, WNT2, WNT2B, WNT3, WNT3A, WNT5A, WNT7B, WNT8B
Column: 41593_2023_1312_MOESM3_ESM.xlsx-Suppl_Table_4-Gene

Paper: PMC10166856
